Paper: PMC4053693
Gene lists read by software from the paper's tables and supplementary files (Rummagene). Names were converted to human gene symbols, whatever the organism studied; row order is not kept.

Column: gb-2014-15-3-r50-S2.xlsx-131105_Suppl_Table_S1_CpG_loci-Unnamed_11; gb-2014-15-3-r50-S2.xlsx-131105_Suppl_Table_S1_CpG_loci-Unnamed_12
Caption: cell separation (MACS) with the purity confirmed by fluorescence activated cell sorting (FACS; Figure S**2**)  Additional file 2: Table S1Which shows the results of the LME model applied to purified WBC HDMA data for the 96 gene regions placed on the LDMA, along with other annotations for the gene regions, including which regions were selected for final analyses using each platform  Click here for file
Genes (90): ABHD16B, ACOT11, ADGRG3, ADORA3, ALDH3B1, ANGPTL2, AQP9, BLK, BRD4, CALML4, CAMP, CD22, CD247, CD27, CD300LB, CD3D, CD3G, CD7, CEBPE, CEL, CIZ1, CLDN15, CLEC4A, CPD, CRTAM, CSNK1E, CST8, CTSZ, DOK3, DOP1B, ECRG4, EDAR, EPS8L3, FAIM, FASLG, FCN1, FGD2, FGR, FOXP3, GSG1, HBEGF, HCAR2, HDC, HLA-DOB, HOXB2, ICAM2, IFNLR1, IGSF6, KSR1, LDB2, LGALS4, LMO2, LY86, MGP, MMP14, MS4A1, NAT8, NCF4, NCOA2, NCR1, NR1H3, OSBPL5, P2RY2, PDCD1, PGLYRP2, PIPOX, PLCB2, PPP1R9A, PPP6C, PRR5, PSTK, RIPOR1, RPS6KA1, RSPH9, SEPTIN9, SFT2D3, SFTPD, SH3TC1, SKAP1, SLA2, SOCS1, STK24, TFR2, TMEM147, TMEM59, TNFAIP8, TNFSF14, TREML1, TXK, ZNF22
